Source: Rummagene, which extracts columns of genes from supplementary tables. Genes are given as human symbols even where the study used another organism, and not in the table's order.

Genes (8): EGFR, BRAF, DDR2, ERBB2, MET, NRAS, PIK3CA, KRAS
Column: Table_1.xlsx-Supplementary_Table_1-Supplementary_Table_1_Target_gene_information; Table_1.xlsx-Supplementary_Table_1-Unnamed_1; Table_1.xlsx-Supplementary_Table_2-Unnamed_6; Table_1.xlsx-Supplementary_Table_4-Supplementary_Table_4_Number_of_variants_categorized_as_pathogenic_benign_and_uncertain_significance_in_8_genes_for_NSCLC
Caption: for the following genes: EGFR, KRAS, MET, BRAF, NRAS, PIK3CA, DDR2, and ERBB2 ( **Supplementary Table 1**)  Click here for additional data file

Paper: PMC8854177
